Source: Rummagene, which extracts columns of genes from supplementary tables. Genes are given as human symbols even where the study used another organism, and not in the table's order.

Genes (1624): A2M, AANAT, ABCA8, ABCD1, ABHD1, ABHD15, ABHD4, ABI3, ABL2, ACACB, ACAT1, ACBD4, ACKR1, ACOT7, ACP5, ACSL1, ACSM1, ACSM3, ACTA2, ACTN4, ACVRL1, ADAD2, ADAMTS12, ADAMTS2, ADAP2, ADAR, ADCY4, ADCY5, ADCY9, ADD3, ADGRB1, ADGRG3, ADGRV1, ADIPOR2, ADPGK, ADRA2A, AEN, AFF2, AFF3, AGBL3, AGBL4, AGBL5, AGMAT, AHNAK2, AIM2, AK1, AKAP7, AKNAD1, AKTIP, ALCAM, ALDH3A2, ALG10, ALG11, ALG5, ALX1, AMBN, AMMECR1, AMPD2, AMY2B, ANAPC4, ANGEL2, ANGPTL2, ANK3, ANKRD18A, ANKRD20A1, ANKRD29, ANKRD46, AOC3, AP1B1, AP1S1, AP5S1, API5, APMAP, APOL4, APOM, AQP12A, AQP3, ARB2A, ARFGEF1, ARHGAP1, ARHGAP11A, ARHGAP19, ARHGEF12, ARHGEF17, ARHGEF18, ARHGEF35, ARID5A, ARIH2, ARK2C, ARL13B, ARL17A, ARL3, ARL6IP6, ARL8B, ARMC3, ARPIN, ARRDC1, ARRDC2, ARSJ, ASB16, ASPH, ASRGL1, ATAD1, ATAD3A, ATG101, ATG16L2, ATG2B, ATG4A, ATG4C, ATL3, ATP13A1, ATP5MJ, ATP6AP1, ATP6V0E1, ATP6V1G2, ATP6V1H, ATPAF1, ATRIP, ATRX, ATXN2L, AUNIP, AURKA, AZI2, B3GALT9, B3GAT3, B4GALT2, B4GALT7, BACC1, BAG5, BAHCC1, BARX1, BAZ2A, BBS1, BCAR1, BCCIP, BCL11A, BCL2L2, BCOR, BDH2, BLOC1S6, BMP7, BNIP2, BNIP3, BOP1, BRCA2, BRINP3, BRIP1, BSPRY, BTBD10, BTN2A2, BTRC, BUB1B, C10orf88, C11orf68, C11orf71, C14orf180, C17orf75, C19orf33, C1QB, C1QL1, C1orf122, C1orf159, C1orf21, C22orf39, C3AR1, C3orf70, C4orf33, C4orf36, CABLES1, CACNB1, CACNB3, CALCOCO2, CALD1, CALR, CAMK1G, CAMK2G, CARD9, CARF, CASP10, CASQ2, CAV1, CBX5, CBX6, CCDC107, CCDC112, CCDC124, CCDC142, CCDC152, CCDC178, CCDC47, CCDC85A, CCDC86, CCDC88A, CCDC88C, CCDC93, CCKBR, CCL22, CCM2L, CCND1, CCNI, CCNJ, CCNQ, CCNT1, CCR10, CCR5, CCSAP, CCSER1, CCT2, CCT4, CD200R1, CD276, CD28, CD300A, CD300LG, CD34, CD79B, CD8A, CD8B, CD9, CDC25A, CDC26, CDC34, CDC42BPG, CDC42EP5, CDCA3, CDK1, CDKL1, CDNF, CEACAM21, CEACAM3, CENPS, CEP152, CEP57L1, CEP63, CEP76, CEP95, CERK, CFAP299, CFAP418, CFAP65, CFAP97, CH25H, CHAF1A, CHCHD3, CHCHD6, CHD1, CHD4, CHD6, CHD9, CHERP, CHI3L2, CHM, CHMP3, CHPF, CHRM2, CHRNA9, CHRNB2, CHRNB4, CHST15, CHUK, CIAPIN1, CILP, CIMAP1B, CIP2A, CLASP2, CLCC1, CLDN14, CLDND1, CLEC14A, CLEC7A, CLIC1, CLNS1A, CLPSL2, CLTA, CMIP, CMKLR1, CMTM3, CMTM7, CNBP, CNEP1R1, CNGA4, CNGB1, CNIH1, CNIH3, CNOT1, CNOT11, CNOT12, CNOT6L, CNPPD1, CNTN5, CNTNAP3, COA4, COASY, COL11A1, COL14A1, COL26A1, COL5A2, COMMD1, COMMD4, COMMD5, COMMD7, COPB1, COPG1, COPG2, COPS2, COPZ2, COQ7, COTL1, COX16, COXFA4, CPEB2, CPLANE1, CPLX1, CPNE7, CPSF4, CREB1, CREB3L4, CREG1, CREG2, CRIP1, CRPPA, CRYAB, CRYBG3, CRYGC, CSDC2, CSKMT, CST3, CSTA, CTDSPL, CTSC, CUL3, CUL4B, CXCL1, CYB561, CYBA, CYBC1, CYP21A2, CYP51A1, CYTH4, CZIB, DAB1, DAGLA, DAGLB, DARS1, DAZAP2, DCAF13, DCAF15, DCAF4, DCDC2, DCHS2, DCTN2, DCTN3, DDOST, DDR2, DDX10, DDX18, DDX21, DDX28, DDX31, DEFB131B, DEGS1, DENR, DERA, DERL2, DFFA, DHFR2, DHX33, DHX57, DIAPH3, DIP2A, DIS3L, DLAT, DLL1, DLX2, DLX4, DMKN, DNAAF5, DNAJC14, DNAJC6, DNPH1, DOCK5, DOK1, DOK3, DOT1L, DPEP1, DPM2, DPYSL5, DRC3, DSC2, DSCC1, DSG2, DSP, DSTN, DSTNP4, DTNA, DTNB, DTWD1, DTWD2, DTX1, DUSP1, DUSP14, DUSP6, DYNC1I2, DYSF, ECHDC1, ECI2, ECSCR, EDEM2, EEF1E1, EEIG1, EFCAB5, EGFL8, EGLN3, EIF2AK3, EIF2S2, EIF3D, EIF5, ELMO1, ELP4, EMC6, EMC8, EML6, ENPEP, ENTPD1, ENTPD3, ENTPD7, EP400, EPC1, EPCIP, EPHA4, EPHB2, EPHX2, EPM2AIP1, EPN1, EPSTI1, EPX, ERBB4, ERCC1, ERCC8, ERLIN1, ESCO1, ESF1, ETFBKMT, EVA1C, EVI5L, EVX1, EXOSC3, EXOSC8, EXT2, F11, FAM111A, FAM133A, FAM13C, FAM149B1, FAM151B, FAM180B, FAM20B, FAM241B, FAM32A, FAM47E, FAM50B, FAM8A1, FAR1, FARP2, FARS2, FASTKD2, FBLN1, FBLN2, FBN1, FBN2, FBXL22, FBXO25, FBXW10, FDX1, FEM1B, FERMT3, FGF13, FHOD1, FILIP1, FIRRM, FKBP11, FKBP14, FKBP1A, FKBP9, FLNC, FLOT2, FLT3LG, FMN1, FMNL1, FMNL3, FNBP1L, FNDC3B, FOLR2, FOS, FOXF1, FOXG1, FOXN3, FOXO1, FPR1, FRAT1, FRAT2, FREM2, FRMD5, FRMD6, FSD1, FTSJ3, FUBP1, FUZ, FXYD5, FZD1, G3BP1, GABARAPL2, GABBR1, GADD45B, GALC, GALM, GALNT10, GAN, GANC, GAR1, GART, GAS7, GATAD2B, GBE1, GCG, GCGR, GCHFR, GCNT1, GCNT4, GDAP1, GDNF, GEMIN5, GGCX, GGTA1, GID4, GID8, GINM1, GJA8, GKAP1, GLCE, GLMP, GLTP, GLTPD2, GLYAT, GMCL1, GMFB, GNA15, GNB1, GNB1L, GNG11, GNGT2, GNS, GOLGA4, GOLGA6L10, GOLT1B, GPAT4, GPATCH2L, GPKOW, GPN2, GPR135, GPR160, GPR17, GPR183, GPR4, GPX1, GPX3, GRAP, GRIPAP1, GRM2, GRXCR2, GSDMA, GTF3C2, GTPBP3, GTPBP4, GVQW3, H1-5, H2AC16, H3C11, H3C2, H3C3, H4C5, HADHA, HAND2, HAVCR2, HBEGF, HCK, HDAC11, HDAC5, HDAC6, HDAC9, HDDC3, HEATR1, HECW1, HEMK1, HERC1, HERC4, HEXA, HEY1, HFE, HHEX, HHIP, HK3, HLA-C, HLA-DMB, HLA-DPB1, HLA-DQB2, HLCS, HMCN1, HMGN1, HMGN4, HMOX1, HNRNPA1, HNRNPA3, HNRNPLL, HOATZ, HOOK2, HOOK3, HOXA5, HOXD4, HPCA, HPCAL1, HRNR, HS1BP3, HS3ST3A1, HSBP1L1, HSD17B6, HSF2, HSPA2, HSPA4, HSPB8, HTR1D, HTR4, HTR7, HTRA1, HTRA4, HYLS1, ICAM3, ICE2, ID1, ID3, IDH2, IDH3A, IDUA, IFFO1, IFI35, IFNAR1, IFNG, IFNGR1, IGFN1, IGHMBP2, IGSF9B, IL10RB, IL1R1, IL23R, IL32, IL33, IL36R, IL3RA, IL4R, IL5, IL6, ILF2, INKA2, INTS3, IPCEF1, IQGAP1, IRAK3, IRS1, ISOC2, ITGA4, ITGBL1, ITIH4, ITPKB, ITSN2, JAM2, JDP2, JMJD8, JMY, JPH1, KANK4, KANSL3, KATNIP, KBTBD12, KCNC3, KCNC4, KCNE1, KCNE2, KCNE4, KCNJ8, KCNK3, KCNMB1, KCTD10, KCTD3, KDM5A, KDM5B, KDSR, KIAA0825, KIAA1143, KIAA1614, KIAA1755, KIDINS220, KIF13A, KIF15, KIFC1, KLF17, KLHL1, KLHL12, KLHL17, KLHL23, KLRC4-KLRK1, KMT5B, KPNA2, KPNA3, KRT81, KY, L3MBTL4, LACC1, LACTB2, LAIR1, LAMB2, LARS2, LATS1, LCA5, LCMT1, LCMT2, LCN6, LCOR, LDOC1, LEMD2, LGI2, LHPP, LIF, LIMK1, LIMK2, LINGO1, LIPG, LIPI, LMAN2, LMNB2, LMO3, LONRF1, LONRF2, LOX, LPAR6, LPP, LPXN, LRCH3, LRFN1, LRP12, LRP2, LRRC15, LRRC49, LRRC66, LRRC70, LRRC75A, LRRCC1, LRRFIP1, LRRTM1, LSM6, LSMEM2, LUM, LY86, LYPD3, LYRM7, MAB21L1, MAD1L1, MAD2L1, MAFB, MAGEA2B, MAGEC1, MAMDC4, MAN1B1, MAP1A, MAP2K4, MAP3K1, MAP3K14, MAP3K6, MAP4, MAP4K3, MAPK13, MAPK3, MAPKAPK2, MARK4, MBTPS1, MCHR1, MCMDC2, MCTS1, MDGA2, MDN1, MEAF6, MED13L, MEF2C, MESD, METTL1, MEX3D, MFGE8, MFSD8, MGAT4A, MGRN1, MICAL1, MIMS2, MIS18BP1, MKRN1, MKRN3, MLF2, MLLT10, MMAB, MMD, MMP13, MMP2, MMP23B, MMP25, MMP8, MMS19, MNMIP1, MOB3A, MOCS1, MOCS2, MOG, MORC3, MORN4, MOXD1, MPHOSPH6, MPP2, MPPE1, MPZL1, MRGBP, MROH8, MRPL11, MRPL15, MRPL37, MS4A4A, MS4A6A, MSRB3, MT-ATP6, MT-ATP8, MT-ND4L, MT-ND6, MTA1, MTAP, MTCP1, MTIF3, MTLN, MTNR1A, MUC22, MVP, MX2, MXRA5, MYBL2, MYC, MYD88, MYEOV, MYH11, MYL12B, MYLK, MYO1B, MYO5A, MYOCD, NAA30, NAA40, NACAD, NAGA, NAGLU, NAGPA, NANS, NAPRT, NATD1, NCAN, NCAPD2, NCOA7, NCOR2, NCR3, NDST2, NDUFAB1, NDUFAF5, NDUFB2, NDUFB5, NDUFB7, NDUFS1, NECAB1, NEDD4, NEDD8-MDP1, NEIL2, NEIL3, NEK1, NEK2, NEMF, NETO1, NEURL2, NEXMIF, NFATC4, NFIX, NFKBIE, NFRKB, NFYC, NGLY1, NHLRC2, NHSL2, NICN1, NINJ1, NINJ2, NIPAL4, NIPSNAP2, NIPSNAP3A, NIPSNAP3B, NKD1, NMBR, NMUR1, NODAL, NOL11, NOS3, NOSIP, NOSTRIN, NPAS4, NPIPB4, NR1H2, NR3C2, NRARP, NRBP1, NRG3, NSD1, NSRP1, NT5DC3, NUDT18, NUDT3, NUDT8, NUFIP2, NUP153, NUTM2B, NXPE3, NXT2, OARD1, OAZ1, OCIAD1, ODC1, OGFOD1, OGFR, OPCML, OR13J1, OR1F1, OR2H2, OR5K2, OR8D1, ORAI2, OSER1, OSR2, OTUB1, OTUB2, P2RX4, P2RY1, P2RY14, P3H3, PA2G4, PABIR1, PABPC1L, PABPC3, PAFAH1B2, PAFAH2, PAK4, PAN3, PAPLN, PARD3B, PASK, PAX2, PAX6, PAXX, PBXIP1, PCDH15, PCDHA12, PCDHA6, PCDHB13, PCDHGA2, PCF11, PCNT, PDGFB, PDIA3, PDIA4, PDK3, PDPN, PDSS1, PDZRN3, PEA15, PEDS1, PET100, PEX14, PEX5, PFKFB4, PHC3, PHETA1, PHEX, PHF14, PHF2, PHIP, PHKG1, PHOSPHO1, PHYHD1, PIAS2, PIDD1, PIK3CG, PIKFYVE, PIMREG, PIP4P2, PITPNM2, PITPNM3, PITX3, PKN3, PLA2G5, PLAAT5, PLAG1, PLBD2, PLCD1, PLCL1, PLEK, PLEKHG3, PLEKHG4B, PLEKHH2, PLEKHM3, PLIN4, PLK4, PLPPR3, PLXNA4, PLXNB3, PMP22, PNKD, PNMT, PNO1, PNPT1, POGK, POLG2, POLR2G, POLR3G, POMK, POP5, POPDC1, POPDC2, POR, POU2AF2, POU3F3, PPA1, PPAN-P2RY11, PPARGC1A, PPAT, PPDPFL, PPFIA2, PPIH, PPM1K, PPM1M, PPP1R10, PPP1R12A, PPP1R14C, PPP1R21, PPP2R1B, PRAG1, PRDM16, PRDM5, PRDX2, PRDX3, PRF1, PRICKLE2, PRKAG2, PRKAR1B, PRKAR2A, PRKCH, PRKD1, PRKX, PROS1, PROSER3, PROX1, PRR16, PRRG4, PSENEN, PSMB3, PSMB8, PSMB9, PSMD13, PSMD3, PSMG3, PSORS1C1, PTDSS1, PTGES, PTPN6, PTPN7, PUSL1, PXN, PYGB, PYGO1, PYHIN1, QRICH1, QSOX1, RAB11FIP1, RAB11FIP4, RAB1A, RAB20, RAB22A, RAB27A, RAB40A, RAB9B, RABGGTA, RABL3, RAD17, RAD21, RAD51AP1, RAD51AP2, RADX, RALBP1, RALGPS1, RANBP3, RANGRF, RARS1, RASD1, RASGRF2, RASGRP3, RASL11A, RAVER1, RBFOX3, RBM38, RBM48, RBMXL1, RBPMS, RBPMS2, RCC1, RCE1, RCOR1, RCOR3, RDH11, RDH5, REM2, RETREG2, RFC1, RFLNB, RFPL4A, RFPL4AL1, RFX8, RGN, RGS20, RGS5, RHEB, RICTOR, RIF1, RIIAD1, RILP, RIPPLY2, RLBP1, RLN1, RMI2, RNASE1, RNASEH2A, RNASEK, RNF111, RNF112, RNF150, RNF19A, RNF208, RNFT1, RP9, RPL22, RPL24, RPL29, RPL36AL, RPL9, RPP14, RPP40, RPS11, RPS18, RPS19, RPS2, RPS28, RPS29, RSBN1, RSF1, RSKR, RSPO3, RSU1, RTCA, RTEL1, RTL6, RUNX1, RUNX2, RYK, S100A10, S100A13, S100A4, S100B, SAA1, SAA2, SALL4, SAMD10, SAMD8, SAMSN1, SAP130, SAP30L, SARM1, SBF1, SCAF11, SCAI, SCG5, SCHIP1, SCUBE2, SCUBE3, SDAD1, SDHAF2, SEC14L5, SEC24B, SEC61B, SEC62, SELENOM, SELENOV, SEMA3E, SEMA6A, SENP5, SEPTIN5, SERAC1, SERHL2, SERPINB2, SERPINB7, SERPINF1, SERPING1, SESN2, SESTD1, SET, SETD7, SETDB1, SETMAR, SEZ6, SF1, SFT2D1, SFXN5, SGF29, SGO2, SH2D3C, SHFL, SHOC2, SHPK, SIGLEC10, SIGLEC14, SIGLEC7, SIK2, SIX4, SIX5, SKA2, SKP1, SLA, SLC10A5, SLC12A8, SLC12A9, SLC16A1, SLC17A3, SLC17A5, SLC17A6, SLC19A1, SLC1A3, SLC20A1, SLC20A2, SLC25A15, SLC25A22, SLC25A23, SLC25A36, SLC25A37, SLC25A51, SLC25A6, SLC29A3, SLC2A11, SLC2A3, SLC2A6, SLC30A6, SLC31A1, SLC35B1, SLC35B2, SLC35F2, SLC35H1, SLC38A11, SLC38A6, SLC39A13, SLC39A14, SLC46A1, SLC47A1, SLC4A5, SLC52A1, SLC71A2, SLCO1A2, SLF1, SLPI, SLTM, SMARCB1, SMC1A, SMO, SMPD4, SMTN, SMYD2, SMYD5, SNF8, SNRPE, SNTG2, SNX13, SNX21, SNX8, SOCS3, SOCS6, SORBS3, SOS1, SOWAHB, SP4, SPAG8, SPARCL1, SPATA20, SPATA31F3, SPATA46, SPDYA, SPDYE6, SPECC1, SPIB, SPIN1, SPIRE1, SPN, SPOPL, SPP2, SPRY4, SREK1, SRGAP2B, SRGAP3, SRM, SRP68, SRP9, SRRM1, SSR1, SSU72, ST3GAL1, ST3GAL5, STAC2, STARD3, STARD6, STAT2, STAT5A, STEAP4, STIL, STIM1, STK31, STK35, STK36, STK38L, STK4, STX11, STXBP1, SUZ12, SWAP70, SYCE1L, SYNE1, SYNM, TAF1, TAF12, TAF4, TAF8, TAGLN3, TANC1, TANK, TAP1, TAP2, TAPBP, TAPBPL, TARDBP, TATDN2, TAX1BP3, TBC1D8B, TBC1D9, TBCA, TBX19, TBX6, TCEAL2, TCEANC2, TCF20, TCF3, TDP1, TDP2, TECPR1, TENM3, TENT5B, TENT5C, TEX44, TFEC, TGFB1I1, TGFBR1, TGFBR3L, TGIF2, THAP10, THAP12, THAP9, THBD, THUMPD1, TIAL1, TIE1, TIMM10, TIMM23, TINAGL1, TIPE2, TIPE3, TLDC2, TLX2, TLX3, TM9SF1, TM9SF3, TMED10, TMED7, TMEFF1, TMEM121B, TMEM132A, TMEM141, TMEM143, TMEM147, TMEM14C, TMEM161B, TMEM169, TMEM182, TMEM184C, TMEM185B, TMEM221, TMEM25, TMEM253, TMEM273, TMEM41A, TMEM41B, TMEM60, TMEM61, TMEM67, TMEM91, TMEM9B, TNFRSF10B, TNFRSF10C, TNFRSF1A, TNKS2, TNN, TNPO3, TNRC6A, TNRC6B, TNS2, TOB1, TOGARAM1, TOM1L1, TOMM40L, TOPBP1, TOR1AIP2, TOR2A, TP53AIP1, TP53TG3, TPCN1, TPST1, TPX2, TRABD, TRAK1, TRAPPC10, TRAPPC11, TRAPPC13, TRAPPC6B, TRIB2, TRIM28, TRIM50, TRIM52, TRIM7, TRIM9, TRMT10A, TRMT5, TRMU, TRPC1, TRPV4, TSPAN14, TSPEAR, TSR2, TTLL7, TUBB2A, TUBG2, TUG1, TVP23A, U2AF2, UACA, UBAC2, UBAP2L, UBASH3B, UBE2B, UBE2J1, UBE2M, UBE3D, UBL5, UBQLN4, UBR2, UBR3, UBXN2A, UCHL3, UGCG, UGGT1, UNC13D, UNC45A, UNKL, UPF3B, UQCRQ, URB1, UROD, USF1, USHBP1, USP37, UTS2B, VAC14, VAMP1, VASN, VAV1, VDAC1, VIRMA, VLDLR, VMP1, VPS16, VPS25, VPS28, VPS45, VTCN1, VWA3B, VWC2L, WASF3, WDFY3, WDR3, WDR45, WDR47, WDR62, WDR76, WDR88, WEE1, WFS1, WHAMM, WIF1, WIPI2, WNT5B, WRAP53, WRNIP1, WWTR1, XKR5, XPNPEP2, XPO7, XTBD1, XYLB, YARS2, YKT6, YLPM1, YME1L1, YPEL3, YTHDC1, YTHDF2, YTHDF3, YWHAE, YY1, ZBED1, ZBTB16, ZBTB20, ZBTB37, ZBTB8A, ZBTB9, ZC3H10, ZC3H12A, ZDHHC15, ZER1, ZFAND3, ZFAND5, ZFHX4, ZFPM1, ZGRF1, ZKSCAN2, ZKSCAN5, ZMPSTE24, ZMYM3, ZNF112, ZNF124, ZNF140, ZNF160, ZNF207, ZNF283, ZNF287, ZNF302, ZNF316, ZNF317, ZNF318, ZNF333, ZNF33A, ZNF33B, ZNF345, ZNF367, ZNF384, ZNF385D, ZNF391, ZNF396, ZNF41, ZNF433, ZNF445, ZNF460, ZNF471, ZNF485, ZNF519, ZNF556, ZNF560, ZNF562, ZNF567, ZNF569, ZNF572, ZNF579, ZNF581, ZNF585A, ZNF589, ZNF605, ZNF658, ZNF674, ZNF681, ZNF687, ZNF724, ZNF74, ZNF770, ZNF787, ZNF804B, ZNF808, ZNF830, ZNF846, ZNF852, ZNF879, ZNF891, ZNF91, ZRANB2, ZSCAN30, ZXDB, ZXDC, ZYG11B
Column: aging-14-203807-s003.xlsx-Sheet1-Unnamed_11
Caption: m6A modification clusters using the “limma” package and took the intersection (Figure 5A and **Supplementary Table 4**)

Genes (1554): A2M, AAAS, ABCA7, ABCB11, ABHD17A, ABTB3, ACACA, ACAD8, ACADVL, ACAP1, ACBD4, ACBD7, ACOT4, ACOT7, ACOT9, ACSM5, ACTBL2, ACTG2, ACTR6, ACTR8, ACVR1B, ADAM22, ADAMTS1, ADAMTS12, ADAMTSL1, ADAMTSL4, ADCY9, ADGRE5, ADGRL4, ADH6, ADI1, ADPRH, ADPRM, ADRB2, AFG2B, AFTPH, AGAP2, AGAP4, AGBL5, AGMAT, AHCYL2, AIFM3, AJM1, AJUBA, AKAP4, AKAP6, AKR1C3, ALDH1L1, ALDH3A2, ALDH6A1, ALDH9A1, ALG13, ALG14, ALG8, ALOX12, ALPK3, AMER1, AMY2B, ANAPC1, ANAPC11, ANAPC5, ANGPTL2, ANKEF1, ANKRD12, ANKRD16, ANKRD18B, ANKRD20A1, ANKRD36, ANKRD46, ANKRD49, ANO5, ANO6, ANP32A, ANPEP, AOC3, AOPEP, AP1B1, APOL1, APOOL, APPL1, AQP9, AR, ARF3, ARFGEF3, ARHGAP10, ARHGAP22, ARHGAP33, ARHGEF10L, ARHGEF28, ARID4A, ARL13A, ARL6IP5, ARL6IP6, ARLN, ARMC2, ARMC8, ARMCX5-GPRASP2, ARMH4, ARNT2, ARRDC2, ASAP3, ASB16, ASCL2, ASL, ASRGL1, ASTL, ATMIN, ATP11B, ATP1B1, ATP5ME, ATP6V0D2, ATP6V1G1, ATXN2, ATXN7L3, AUTS2, B3GALNT2, B3GNT7, B4GALT2, B9D2, BACH1, BAG2, BBOF1, BBS1, BBX, BCAM, BCAP31, BCCIP, BCKDHB, BCLAF3, BEST4, BEX3, BIRC2, BIRC6, BKGD, BLCAP, BLNK, BMI1, BNIP3, BOLA2-SMG1P6, BORCS7, BRCA1, BROX, BRS3, BRWD3, BSN, BTBD18, BTBD19, BTBD7, BTG2, BTN3A2, BTRC, BUB1, C11orf96, C14orf39, C15orf40, C15orf62, C1QA, C1QL4, C1QTNF1, C1orf162, C1orf21, C20orf141, C22orf42, C8orf34, CAB39L, CABP4, CACNG7, CAMK1G, CAMK2G, CAND2, CAPN11, CASKIN1, CASP12, CASP5, CATIP, CATSPER1, CBARP, CBFB, CBR3, CBX7, CCDC117, CCDC167, CCDC191, CCDC197, CCDC30, CCDC34, CCDC51, CCDC80, CCDC85B, CCDC91, CCL22, CCL3, CCNE1, CCNJL, CCT6A, CD28, CD300LF, CD33, CD4, CD63, CDA, CDC42SE2, CDC45, CDC5L, CDCA7, CDH11, CDH2, CDH7, CDKL3, CDKN1A, CEBPE, CEBPG, CECR2, CELA1, CELA2A, CELF3, CELSR1, CELSR3, CEMIP, CENPX, CEP128, CEP295NL, CEP44, CEP72, CFAP418, CFAP77, CFAP91, CFL1, CFLAR, CHD1, CHD7, CHM, CHPF, CHRNE, CHST2, CIAO2B, CIC, CILP, CKAP2L, CLASP1, CLCNKB, CLDN10, CLDND1, CLEC3B, CLN3, CLPSL2, CLU, CMC2, CMTM7, CMTM8, CNGA4, CNGB1, CNIH2, CNOT1, CNOT10, CNOT6L, CNPY2, CNPY3, CNTNAP3, COCH, COG4, COG6, COL15A1, COL1A1, COL4A1, COL4A5, COPS5, COQ10B, CORO1C, CORO2A, COX10, COX11, COX16, COX20, COX4I2, COX7A2L, CPEB4, CPSF4, CPTP, CRBN, CREB3L4, CREBBP, CREBZF, CRELD1, CRIP2, CRISPLD2, CRYBA2, CRYBB1, CSAG3, CSDC2, CSK, CSNK2A3, CSRNP3, CSRP1, CSTF2, CT45A1, CTC1, CTDSPL, CTLA4, CTR9, CTSA, CTSD, CUL1, CXADR, CXCL10, CXCL6, CXCR1, CYB561D2, CYB5D2, CYFIP2, CYP1A1, CYP1B1, CYP26C1, CYTIP, DAD1, DAND5, DAPK2, DAPK3, DBR1, DCAF13, DCAF8, DCBLD1, DCTD, DCTN2, DCTPP1, DCX, DDAH1, DDAH2, DDIT4L, DDX59, DECR1, DEF6, DEFB126, DEGS1, DENND5A, DERA, DEUP1, DGKG, DGUOK, DHCR7, DHFR, DHX35, DHX9, DIP2C, DLL4, DLX6, DMD, DNAH8, DNAJA1, DNAJA4, DNAJB6, DNAJB7, DNAJC22, DNAJC4, DNMBP, DOCK8, DOK3, DOLK, DPF1, DPF2, DPM3, DPP6, DPY19L3, DPY19L4, DPY30, DRD2, DST, DTD2, DTL, DTNB, DUSP4, DUSP6, DVL1, DYDC2, DYNC2H1, E2F5, EBNA1BP2, ECH1, ECHS1, ECSCR, EEA1, EEIG2, EEPD1, EFHD2, EFNA3, EGR1, EHMT1, EID1, EIF1, EIF3E, EIF3M, ELAVL4, ELFN1, ELOVL1, EMC6, EMP3, EN2, ENTREP1, EPAS1, EPB41L3, EPHB3, EPM2AIP1, EPOP, ERAS, ERC1, EREG, ERH, ERLIN2, ERP29, ETS1, ETV1, ETV4, ETV5, EVA1B, EVI2A, EXOC5, EXOC7, EXOSC7, EXT1, F8, FABP3, FABP5, FAM114A1, FAM124A, FAM13B, FAM168B, FAM174A, FAM184A, FAM20B, FAM217B, FAM227B, FAM76A, FAM76B, FAM78A, FAM90A26, FANCA, FANCD2, FAT3, FBLN7, FBXL4, FBXL7, FBXO22, FBXO24, FBXO30, FBXO7, FBXW9, FCGR3B, FCHO1, FCHSD2, FCN3, FES, FEV, FEZ2, FGD2, FGD3, FGF14, FGF22, FGFBP3, FGFRL1, FHIP2B, FHL1, FIBP, FILIP1, FJX1, FKBP7, FLII, FLVCR1, FLYWCH1, FNDC3B, FNDC4, FNDC8, FOXC2, FOXM1, FOXO3B, FOXP3, FRK, FRMD4A, FSTL3, FUCA1, FUCA2, FUNDC1, G3BP2, GAB3, GABARAP, GABPB2, GALE, GALK1, GANC, GAP43, GASK1B, GBE1, GCC2, GCNT4, GDAP1, GEMIN6, GEN1, GET1, GET4, GFOD2, GIGYF1, GIMAP4, GIMAP5, GINS1, GJC3, GK5, GLB1L3, GLMP, GLYR1, GNA11, GNAL, GNAO1, GNG4, GNL3, GNPNAT1, GNRH1, GOLGA1, GOLGA6L7, GOLGA7, GOLGB1, GPATCH1, GPATCH3, GPD1L, GPD2, GPNMB, GPR119, GPR146, GPR21, GPR34, GPR39, GPR85, GPS2, GPX1, GPX6, GRB14, GREM2, GSK3B, GSN, GSTK1, GTF3C6, GXYLT2, GZF1, H3C13, HAND2, HAPLN1, HAS2, HAUS5, HCFC1, HCRT, HDIP1, HEATR1, HEATR5B, HEATR6, HECTD2, HECW1, HERPUD1, HES1, HEXB, HGH1, HK2, HLA-C, HLA-DRA, HLA-DRB1, HLA-E, HLF, HNRNPA1L3, HOOK1, HOOK3, HOXA1, HOXB8, HOXC4, HPCAL1, HPS1, HRNR, HROB, HS3ST3B1, HSBP1, HSP90AB1, HSPA12B, HSPA5, HSPE1, HTR1A, HYCC2, IARS2, ICA1L, ICAM2, ICOSLG, ID3, IFI27L2, IFT80, IGDCC4, IGFBP3, IGFBP4, IGLL5, IKBKB, ILDR1, IMP3, IMPA1, IMPA2, INHBE, INPP4A, INPP5D, INPP5K, INSIG2, INSL5, INTS11, IPMK, IPO7, IPPK, IQCC, IQGAP1, IQGAP3, IRAG1, IRF5, IRF6, IRX4, ISCA2, ISOC2, ITCH, ITGA7, ITGAX, ITGB2, ITGB5, ITPR1, ITPR3, ITPRIPL1, JHY, JTB, KANK3, KANSL1, KAT2B, KCNH2, KCNQ4, KCTD14, KCTD4, KCTD5, KDELR1, KDM4A, KDM4D, KDM6A, KIF19, KIF20B, KIF3C, KIF4A, KIF5A, KIZ, KLC2, KLF2, KLF7, KLHDC4, KLHL10, KLHL18, KLHL42, KLRF1, KMT2C, KNSTRN, KRT18, KTI12, KY, L3MBTL1, LACTB2, LAMP1, LAMTOR4, LAMTOR5, LANCL1, LANCL3, LASP1, LBX2, LCP1, LDB3, LEMD1, LENEP, LENG8, LGALS9C, LHFPL7, LHX9, LIG1, LILRB2, LIMA1, LIPH, LMBRD1, LMCD1, LMF2, LMO2, LMOD1, LPO, LRP4, LRRC34, LRRC45, LRRC57, LRRIQ3, LRRK2, LSM7, LSP1, LSS, LTBP1, LTBP2, LY96, LYG1, LYL1, LYPD8, LYPLAL1, LYST, MACO1, MAD2L2, MAGEB3, MAGED4, MAGEE1, MAMDC2, MAN1A1, MANBAL, MAOB, MAP10, MAP1A, MAP1LC3B, MAP2K2, MAP3K1, MAP3K11, MAP3K4, MAP3K7CL, MAP4K4, MAP7D3, MAPK11, MAPK1IP1L, MAPKBP1, MAST4, MBD4, MBL2, MBNL2, MBOAT1, MCCC1, MCCC2, MCEE, MCFD2, MCM7, MCOLN1, MEDAG, MESD, METRNL, METTL17, METTL2B, METTL9, MFAP2, MFN1, MFNG, MFSD11, MGARP, MGAT5B, MGME1, MGP, MGST3, MICALL1, MIIP, MIX23, MKRN3, MLLT10, MMP14, MON2, MORN2, MPC2, MPDU1, MRFAP1, MRO, MROH5, MRPL14, MRPL15, MRPL49, MRPS12, MRPS16, MRPS23, MRPS27, MS4A4A, MS4A6A, MSH2, MSL2, MSTO1, MT-ATP8, MT-CYB, MT-ND2, MTF2, MTFMT, MTFR1, MTHFD2L, MTMR11, MTMR4, MTMR7, MTRES1, MTSS2, MXI1, MYCN, MYLIP, MYO18A, MYO19, MYO1C, MYO3A, MYO9A, MYOCD, MYOM1, NAA15, NAA30, NAAA, NACC1, NACC2, NADK, NAPRT, NAT10, NATD1, NBPF1, NCAM1, NCAN, NCAPD2, NCCRP1, NCF4, NCKAP1, NCOA7, NDC80, NDFIP2, NDNF, NDUFAF8, NDUFS3, NDUFV2, NECAB3, NEK6, NELFCD, NEMP1, NEU2, NEU3, NEXN, NF1, NF2, NFKB2, NFYA, NGFR, NHEJ1, NHERF1, NHERF2, NIBAN2, NIF3L1, NINJ1, NIPSNAP3A, NLGN1, NME1, NME9, NMUR1, NOL12, NOMO2, NOP56, NOTO, NOXA1, NPAS3, NPAT, NPC2, NPR1, NPS, NPTX2, NPY, NR1H2, NR1H4, NSMCE1, NTN4, NUDT21, NUDT5, NWD1, NXPH3, OAZ3, OIT3, OLFM3, OPN4, OPTC, OR10G2, OR13J1, OR1J4, OR2A7, OR2F1, OR51C1, OR56B4, OR6S1, ORC1, ORC3, ORC6, OSBPL2, OSCAR, OSGEP, OSGIN1, OSGIN2, OSR2, OST4, OSTF1, OTOF, OTUB2, OTULIN, OXT, P2RX1, P2RX7, P2RY13, P3H1, P3H4, PABPC1L2A, PABPC4L, PADI4, PAFAH1B2, PAICS, PAK1, PAK3, PAK6, PANK3, PANX2, PAOX, PAPOLG, PAQR9, PARM1, PARP3, PARP8, PARP9, PATJ, PAX9, PC, PCDH1, PCDH12, PCDH20, PCMTD2, PCOLCE, PCOLCE2, PCP4, PCSK1, PCSK6, PDE1B, PDE4D, PDE5A, PDK1, PDK2, PDPK1, PDZK1IP1, PEX12, PF4, PFDN1, PFDN6, PFKFB3, PGAM5, PGBD4, PGM2, PHB2, PHF13, PHF19, PHF3, PHIP, PHYHD1, PHYHIPL, PIGBOS1, PIGF, PIH1D1, PIK3AP1, PIK3C2B, PIK3R4, PLA2G12A, PLA2G12B, PLCB2, PLD3, PLEK, PLEK2, PLK2, PLXDC1, PLXDC2, PMAIP1, PMEPA1, PMM2, PMS1, PMS2, PMVK, PNCK, PNMA2, PNMA5, PNMA6A, PNPLA7, PNPO, POGZ, POLD1, POLD3, POLR1H, POLR2L, POP7, POU3F2, PP2D1, PPARD, PPDPF, PPFIBP1, PPIG, PPM1G, PPP1R12A, PPP1R14C, PPP1R3B, PPP4R2, PPP4R3A, PPP4R4, PRDM10, PRDM11, PRDM15, PRELID1, PRKCH, PRKN, PRKX, PRMT1, PROCR, PROSER3, PRPF4, PRPF40B, PRR14, PRR20G, PRR32, PRRT2, PRSS16, PRSS27, PSD4, PSMA1, PSMA7, PSMB10, PSMB6, PSMB7, PSMC6, PSME3IP1, PSPC1, PSTK, PTCD2, PTGS1, PTK2, PTK2B, PTOV1, PTPMT1, PTPN18, PTPN20, PTPN6, PTPN9, PTPRC, PTPRF, PTPRG, PUDP, PWP1, PWWP2B, PXDN, PYCR1, PYHIN1, QSOX1, RAB11FIP5, RAB12, RAB1B, RAB2A, RAB3D, RAB3IL1, RAB7A, RAB7B, RABAC1, RABGAP1L, RAC2, RAD21, RAI1, RAI2, RALGAPA1, RANBP17, RANBP2, RAP1A, RARS1, RASA2, RASGRP4, RASSF4, RAVER1, RAX2, RBBP5, RBM12B, RBM38, RBM39, RBM5, RBMXL1, RBX1, RDH16, REEP6, RELL1, RER1, RERG, REST, RETREG3, RFPL4A, RGL3, RGS19, RGS20, RHBDL3, RHOB, RHOH, RIBC1, RIC3, RIDA, RIIAD1, RIMOC1, RIMS2, RIPPLY3, RMI1, RNASE4, RNF111, RNF148, RNF166, RNF212, RNF24, RNF6, RPH3AL, RPL18, RPL27, RPL28, RPS20, RPS5, RPS6KA4, RPS6KA5, RPS7, RPS9, RRAS, RRM2, RRP9, RSPH9, RSPO3, RSU1, RTCA, RTL1, RTTN, RUBCNL, RUFY3, RUNX1T1, RUVBL2, RYR3, S100A13, S100A5, S100A8, SAR1A, SAT2, SATB1, SAXO2, SAXO4, SBDS, SCAI, SCAMP1, SCAND1, SCML2, SCRG1, SCYL2, SDF4, SDHAF2, SEC14L1, SEC61A1, SELENOI, SELENOO, SELENOS, SELENOW, SELL, SEMA3E, SEMA5A, SEMA6B, SENP8, SEPTIN1, SEPTIN9, SERF2, SERINC2, SERPINB1, SERPINF1, SERTM2, SETD2, SETD5, SETD6, SEZ6, SF1, SFN, SFT2D2, SGSM3, SGTB, SH2B1, SH2B3, SH2D5, SH3GLB2, SH3KBP1, SH3RF2, SH3TC2, SHISA4, SHISAL2B, SHMT1, SIGLEC7, SIN3A, SIRPA, SIRT7, SIX1, SIX2, SIX3, SLAIN1, SLC11A1, SLC12A5, SLC14A1, SLC16A7, SLC19A1, SLC25A11, SLC25A37, SLC25A39, SLC25A48, SLC27A1, SLC27A4, SLC29A4, SLC2A3, SLC2A8, SLC33A2, SLC35A2, SLC35F5, SLC35F6, SLC35G1, SLC38A10, SLC39A11, SLC39A12, SLC39A6, SLC46A1, SLC46A3, SLC4A10, SLC50A1, SLC52A2, SLC5A3, SLC66A2, SLC7A5, SLC7A6, SLC7A6OS, SLC9A1, SLC9A8, SLC9C1, SLCO1A2, SLCO3A1, SLFN13, SLMAP, SMAD6, SMAGP, SMARCC2, SMARCD1, SMC1A, SMC6, SMCHD1, SMCR8, SMIM15, SMIM29, SMOX, SMPD2, SMPDL3A, SNAP25, SNAPC4, SNPH, SNRNP40, SNX15, SNX19, SNX30, SNX5, SNX8, SOFU1, SON, SORCS3, SOX12, SOX7, SP8, SPAG8, SPATA1, SPATA2, SPATA2L, SPATA31H1, SPATA4, SPDYA, SPEG, SPIC, SPPL3, SPRING1, SPRYD3, SPTLC2, SQOR, SRFBP1, SRP19, SRSF9, SS18L2, SSC5D, SSR1, SSTR1, STAC2, STAG1, STARD5, STAT2, STAT3, STK11IP, STKLD1, STON1-GTF2A1L, STRN3, STT3A, STX18, STX1A, STX1B, SULF1, SULT1E1, SUN2, SUPT20H, SURF2, SYPL1, TACC1, TACC2, TACO1, TAF1A, TAF1D, TAS2R31, TASP1, TBC1D17, TBC1D7, TBC1D8B, TBCD, TBL1X, TCAF1, TCEA1, TCEAL6, TCF15, TCF3, TCTN3, TDG, TDRD7, TEAD3, TEDC2, TEF, TENT4A, TET3, TFG, TGFB1I1, TGFBR2, TGIF2-RAB5IF, TGS1, THADA, THAP1, THAP3, THBS2, THEM6, THRA, TIAM1, TIMM50, TIMM9, TMA7, TMBIM1, TMED10, TMEM106C, TMEM108, TMEM11, TMEM115, TMEM119, TMEM121, TMEM127, TMEM132B, TMEM156, TMEM164, TMEM179, TMEM230, TMEM233, TMEM245, TMEM255B, TMEM39A, TMEM41B, TMEM44, TMEM47, TMEM81, TMEM89, TMOD1, TMSB4Y, TMUB2, TMX4, TNFRSF10A, TNFRSF10D, TNFRSF12A, TNFRSF19, TNFRSF25, TNFRSF9, TNFSF10, TOE1, TOM1L1, TOMM22, TONSL, TOP3B, TOR1A, TOR1AIP1, TOR3A, TOX4, TP53BP1, TP53RK, TPD52L1, TPM3, TPPP, TRAF3IP2, TRAF4, TRAF5, TRAP1, TRAPPC2, TRAPPC2L, TRERF1, TRH, TRIM25, TRIM32, TRIM43B, TRIM50, TRIM52, TRIM69, TRIP10, TRIP6, TRIQK, TRMU, TROAP, TRPC7, TRPM4, TSACC, TSGA10, TSHB, TSNARE1, TSPAN33, TSTD1, TTC21A, TTC38, TTC39B, TTC4, TTC7A, TUBA4A, TUBD1, TULP2, TYW5, UBALD2, UBAP1L, UBD, UBE2B, UBE2H, UBE2J1, UBE2O, UBL3, UBXN8, ULBP2, UQCR10, UROS, USP12, USP21, USP27X, USP31, UTP18, UVSSA, UXT, VASN, VAX1, VDAC2, VEGFC, VKORC1, VLDLR, VMAC, VPS16, VPS26A, VPS36, VPS37C, VPS9D1, VRK1, VSIG10, VSTM1, VWA5A, VWC2L, WAC, WBP1L, WDCP, WDHD1, WDR27, WDR48, WEE1, WFIKKN2, WIPF1, WNT5B, WRNIP1, WSB2, YBX3, YIPF6, YPEL2, YPEL5, YTHDC2, YWHAQ, ZBTB12, ZBTB17, ZBTB48, ZBTB5, ZC3H3, ZC3H8, ZCCHC18, ZCCHC2, ZCWPW1, ZDHHC18, ZEB1, ZFAT, ZFHX3, ZFHX4, ZFP41, ZFTA, ZFX, ZMYM2, ZMYND10, ZMYND11, ZMYND12, ZNF10, ZNF12, ZNF14, ZNF148, ZNF155, ZNF175, ZNF195, ZNF215, ZNF230, ZNF233, ZNF24, ZNF250, ZNF292, ZNF343, ZNF350, ZNF43, ZNF44, ZNF454, ZNF48, ZNF513, ZNF524, ZNF528, ZNF529, ZNF548, ZNF558, ZNF562, ZNF570, ZNF573, ZNF589, ZNF599, ZNF611, ZNF619, ZNF620, ZNF622, ZNF626, ZNF628, ZNF653, ZNF655, ZNF658, ZNF670, ZNF682, ZNF687, ZNF688, ZNF699, ZNF700, ZNF714, ZNF736, ZNF771, ZNF774, ZNF782, ZNF791, ZNF805, ZNF83, ZNF850, ZNG1A, ZRANB3, ZSCAN30, ZXDA, ZXDC, ZYG11B
Column: aging-14-203807-s003.xlsx-Sheet1-Unnamed_12
Caption: m6A modification clusters using the “limma” package and took the intersection (Figure 5A and **Supplementary Table 4**)

Paper: PMC8791212 (part 6 of 10)
